Paper: PMC12176624
Source: Rummagene, which extracts columns of genes from supplementary tables. Genes are given as human symbols even where the study used another organism, and not in the table's order.

Column: 43587_2025_856_MOESM2_ESM.xlsx-r_Human_escape_comparison-Gene_symbol_human; 43587_2025_856_MOESM3_ESM.xlsx-Escape_gene_info-Human_homolog
Genes (46): BCORL1, RADX, CLTRN, TLR8, VEGFD, PDK3, AVPR2, VSIG4, NBDY, EIF2S3, IQSEC2, KDM6A, DDX3X, CLDN2, DIPK2B, FUNDC1, XPNPEP2, NRK, SHROOM4, NHS, SMPX, MED14, GPR34, CXorf38, SH3KBP1, CFP, ACSL4, TSPAN7, SLC16A2, OTC, KCTD12, DMRTC1, ACE2, CA5B, PBDC1, PLP1, REPS2, CYBB, TSC22D3, DCX, UTP14A, L1CAM, COL4A5, KDM5C, MID2, GPKOW
